Paper: PMC5871081
Gene lists read by software from the paper's tables and supplementary files (Rummagene). Names were converted to human gene symbols, whatever the organism studied; row order is not kept.

Column: oncotarget-09-14828.nxml--Gene_ID
Caption: cell lines that exhibit sensitivity versus resistance to the drug combination of auranofin and AUY9**2**  List of genes representing the sensitive genetic signatureIGF2BP1ITPRIPL1ELFN1CCND2PLAC8ARHGAP28SERPINF1NOS3TBX2TEX15RASGRP2BAHCC1APC2COL13A1FREM2AGAP2MMEESPNLDDR2PDGFRBSCARF1COL3A1STAG3
Genes (23): COL3A1, MME, FREM2, ITPRIPL1, SERPINF1, IGF2BP1, APC2, DDR2, ARHGAP28, ELFN1, TEX15, PDGFRB, BAHCC1, AGAP2, RASGRP2, ESPNL, PLAC8, SCARF1, NOS3, STAG3, TBX2, COL13A1, CCND2
